Paper: PMC11130443
Source: Rummagene, which extracts columns of genes from supplementary tables. Genes are given as human symbols even where the study used another organism, and not in the table's order.

Column: fcvm-11-1384679.nxml-Table_2-Gene_name
Genes (7): CALU, MIF, PFN1, PRKAR2B, SOD1, TFPI, TMSB4X

Column: Datasheet1.xlsx-Old_vs_Young_DEP-Gene
Genes (230): A1BG, A2M, AAMDC, ACYP1, ADAM9, AFM, AKAP10, AKAP19, AMBP, ANAPC5, ANXA3, APCS, APOA1, APOA2, APOA4, APOC3, APOD, APOE, APOH, ARHGDIA, ARHGEF18, ATP11A, ATP5IF1, BET1, BLVRB, BPGM, C19orf12, C1R, C1orf116, C4A, C4B, C5, C9, CA1, CA3, CALML3, CCM2, CD109, CD44, CD5L, CDK16, CEPT1, CERS4, CFP, CIAO1, CNOT4, COL6A1, COLEC11, CP, CPNE1, CPNE3, CPVL, CRACR2A, CRISPLD1, CRYL1, CST3, DBI, DDAH2, DENND4B, EEF1E1, EGFL7, EIF5B, ELOVL1, ELP2, ELP3, EML2, ENO3, ENPP4, ESD, F11, FABP5, FBLN1, FBLN5, FERMT3, FHIP2A, FHL1, FKBP1A, FLII, FN3KRP, FNDC3A, FUCA2, FXR2, GALT, GAMT, GAPDH, GCLM, GCSAML, GET4, GLG1, GLO1, GLRX, GOLGA2, GPLD1, GPX3, HBA2, HBB, HBD, HLA-A, HLA-B, HLA-C, HLA-F, HP, HPR, HPX, HYCC2, IFI35, IGK, IGL, IMPA1, ITIH2, ITIH3, ITPA, JCHAIN, JOSD1, KATNAL1, KNG1, KRT1, KRT10, KRT5, KRT9, LBP, LGALSL, LIMD1, LY6G6D, LYZ, MAPRE1, MAPRE2, MARK3, MASP1, MASP2, MBNL1, MIF, MIGA2, MLKL, MMP24OS, MOB1B, MRPS33, MTDH, MTIF3, MVD, MYH3, MYH6, NBEAL2, NDUFB1, NME3, NPRL3, OSBPL9, PACC1, PACS2, PCOLCE, PDE6D, PEBP1, PEDS1-UBE2V1, PFN1, PGLS, PGLYRP2, PGM1, PGM2, PHETA2, PON1, PPIH, PPP1R7, PRKAR2B, PRPF38B, PRPSAP1, PSMB3, PTRHD1, PXMP2, QNG1, R3HDM1, RAB11FIP3, RAB1A, RAB3IP, RABIF, RAP2C, RASGRP2, RCC2, RELN, RHBDD1, RIOK3, RNF13, RNF167, RNF170, RPL23A, RPL30, RPS16, RPS3, RPS6KA1, S100A4, SCAMP3, SEC61B, SERPINA1, SERPINA4, SERPINB1, SERPIND1, SERPING1, SIGIRR, SLC25A40, SLC25A46, SOD1, SOS1, SVEP1, SVIP, TBC1D8B, TBC1D9B, TFG, TFPI, TIMM8A, TMEM167B, TMEM179B, TMEM192, TMOD1, TMSB4X, TNIP1, TRAFD1, TREX1, TRIM40, TRMT112, TSC2, TSPAN32, TTC9C, TTN, TUBA8, TUBAL3, UBE2H, UBE2J1, VPS36, ZC3HAV1L, ZNF185, ZNRF2

Column: Datasheet1.xlsx-Old_vs_Middle-aged_DEP-Gene
Genes (124): A2M, ACAP1, AFM, AGRN, AKAP19, AKT3, AMBP, APCS, APOA1, APOA2, APOC1, APOD, APOE, APOH, ASRGL1, ATP1B1, ATP5IF1, BCAT1, BCKDHA, BCL2L13, C19orf12, C1R, C3, C4A, C4B, C5, CA1, CA3, CD5L, CDK16, CDK5, CDKN2D, CEACAM5, CEPT1, CFP, CIAO2A, CPVL, CST3, CTNNA1, DNM1L, EGFL7, EML2, ENO3, F11, FBLN1, FBXL18, FCN3, FDX2, FERMT2, FHL1, FKBP1B, FNDC3A, GAPDH, GGCT, GLRX, GPLD1, H2BC5, HBA2, HBD, HLA-A, HLA-B, HLA-E, HM13, HP, HPX, HRG, IGK, IGL, IMMT, ITIH2, ITPA, JCHAIN, KNG1, KRT1, KRT14, KRT2, MASP1, MASP2, MBNL1, METTL15, MGAT5, MGME1, MKNK1, MVD, MYH3, MYH4, MYH6, NBEAL2, NKIRAS2, NME3, NPRL3, NR2C2AP, OSBPL9, PACS2, PCOLCE, PDE6D, PEDS1-UBE2V1, PGLYRP2, PNKP, PON1, PPIH, PRPF38B, QNG1, RAB1A, RCC2, RPL30, RPS11, RPS16, RPS18, RPS25, RPS5, S100A4, SDHAF4, SERPINA1, SERPING1, SNX27, SOS1, TDRP, TM7SF2, TMPO, TSC2, TTN, ZDHHC6, ZNF598

Column: Datasheet1.xlsx-Middle-aged_vs_Young_DEP-Gene
Genes (63): ABTB3, AKAP10, ARL3, ATP11A, ATP1B1, BCKDHB, C4orf33, C9, CASKIN2, CNOT4, DYNC1I1, EEF1E1, EFEMP1, ELAPOR2, ELP3, FAABTP, FERMT2, FERRY3, FLII, FUNDC1, FXR2, GAMT, GCLC, GGPS1, H1-5, H2BC5, H3-7, HABP4, HAUS5, HBA2, HBB, HBD, HLA-A, HLA-B, HSPB1, ITIH3, L3HYPDH, LDLR, MAPK14, MARCHF2, MIGA2, MRPL55, MTIF3, MYH10, NAT1, NUB1, RAP1B, RCE1, RHBDD1, RILP, RPS6KA1, SCLY, SELENON, SFN, SFXN4, SLC25A46, SMIM20, STUM, SVIP, TARBP2, TM7SF2, TMSB15A, TUBAL3

Column: Datasheet1.xlsx-34_Overlapped_proteins-Unnamed_2
Genes (21): AKAP10, ATP11A, C9, CNOT4, EEF1E1, ELP3, FLII, FXR2, GAMT, HBA2, HBB, HBD, HLA-B, ITIH3, MIGA2, MTIF3, RHBDD1, RPS6KA1, SLC25A46, SVIP, TUBAL3

Column: Datasheet1.xlsx-187_Overlapped_proteins-Unnamed_2
Genes (77): A2M, AFM, AKAP19, AMBP, APCS, APOA1, APOA2, APOC1, APOD, APOE, APOH, ATP5IF1, BCKDHA, C19orf12, C1R, C4A, C4B, C5, CA1, CA3, CD5L, CDK16, CEPT1, CFP, CPVL, CST3, EGFL7, EML2, ENO3, F11, FBLN1, FHL1, FNDC3A, GAPDH, GLRX, GPLD1, HBA2, HBD, HLA-B, HP, HPX, IGK, IGL, ITIH2, ITPA, JCHAIN, KNG1, KRT1, MASP1, MASP2, MBNL1, MVD, MYH3, MYH6, NBEAL2, NME3, NPRL3, OSBPL9, PACS2, PCOLCE, PDE6D, PEDS1-UBE2V1, PGLYRP2, PON1, PPIH, PRPF38B, QNG1, RAB1A, RCC2, RPL30, RPS16, S100A4, SERPINA1, SERPING1, SOS1, TSC2, TTN

Column: Datasheet2.xlsx-cluster_1_proteins-Gene
Genes (97): A1BG, A2M, AFM, AKAP19, AMBP, APCS, APOA1, APOA2, APOC1, APOD, APOE, APOH, ATP5IF1, BCAT1, BCKDHA, BET1, C1R, C3, C4A, C4B, C5, CD5L, CDK5, CDKN2D, CEACAM5, CEPT1, CERS4, CFP, CIAO2A, COL6A1, CP, CST3, EGFL7, ENO3, F11, FBLN1, FBXL18, FCN3, FDX2, FMO5, GAPDH, GPLD1, GPX3, HLA-A, HLA-B, HP, HPX, IGK, IGL, IMMT, ITIH2, JCHAIN, KRT1, KRT10, KRT14, KRT2, KRT9, LYZ, MARK3, MASP1, MASP2, MBNL1, METTL15, MGAT5, MGME1, MKNK1, MMP24OS, MYH3, MYH4, MYH6, NKIRAS2, NME3, OSBPL9, PACC1, PCOLCE, PGLYRP2, PHETA2, PON1, PRPF38B, RAP2C, RCC2, RIOK3, RPL30, RPS11, RPS16, RPS18, RPS25, RPS3, RPS5, SERPINA1, SERPING1, TFPI, TRMT112, TSC2, TSPAN32, TTN, ZDHHC6

Column: Datasheet2.xlsx-cluster_2_proteins-Gene
Genes (83): ADAM9, AKAP10, ANAPC5, APOA4, APOC3, C9, CCM2, CD44, CDK16, CIAO1, COLEC11, CRACR2A, CRISPLD1, ELOVL1, ELP2, ELP3, ENPP4, FBLN1, FBLN5, FHIP2A, FLII, FUCA2, FXR2, GCLM, GCSAML, GOLGA2, HLA-A, HLA-B, HLA-F, HPR, HSPB1, HYCC2, IGL, JOSD1, KRT5, LBP, LIMD1, LY6G6D, MAPRE2, MIGA2, MTIF3, NDUFB1, PTRHD1, R3HDM1, RAB11FIP3, RAB1A, RAB3IP, RABIF, RASGRP2, RELN, RHBDD1, RNF13, RNF167, RNF170, RPL23A, SCAMP3, SEC61B, SEC61G, SERPINA4, SERPIND1, SIGIRR, SLC25A40, SLC25A46, SVEP1, SVIP, TBC1D8B, TDRP, TIMM8A, TMEM167B, TMEM179B, TMEM192, TMOD1, TRAFD1, TREX1, TRIM40, TTC9C, TUBA8, TUBAL3, UBE2J1, VPS36, ZC3HAV1L, ZNF185, ZNRF2

Column: Datasheet2.xlsx-cluster_3_proteins-Gene
Genes (69): AAMDC, ACYP1, ANXA3, ARHGDIA, ARHGEF18, BLVRB, BPGM, C19orf12, C1orf116, CA1, CA3, CALML3, CD109, CPNE1, CPNE3, CRYL1, DBI, DDAH2, EIF5B, ESD, FABP5, FERMT3, FHL1, FKBP1A, FN3KRP, GALT, GAMT, GET4, GLG1, GLO1, GLRX, H1-5, HBA2, HBB, HBD, HLA-A, HLA-C, IFI35, IMPA1, KATNAL1, LGALSL, MAPRE1, MIF, MLKL, MOB1B, MRPS33, MTDH, NPRL3, PDE6D, PEBP1, PFN1, PGLS, PGM1, PGM2, PNKP, PPIH, PPP1R7, PRKAR2B, PRPSAP1, PSMB3, PXMP2, QNG1, SERPINB1, SOD1, TBC1D9B, TFG, TMSB15A, TMSB4X, UBE2H
